Paper: PMC10878168
Gene lists read by software from the paper's tables and supplementary files (Rummagene). Names were converted to human gene symbols, whatever the organism studied; row order is not kept.

Column: DataSheet_2.xlsx-Clusters-Cholangiocytes
Genes (97): ABCC3, ACSM3, AGBL4, AKAP7, ANKRD36C, ANXA13, ANXA4, BICC1, CASR, CCDC198, CD24, CDH6, CFAP221, CFTR, CHST4, CHST9, CLDN10, CLIC6, CTNND2, DCDC2, DEFB1, DPP10, DSCAM, DSCAML1, EFNA5, EHF, ELOVL7, EPB41L1, EPHA6, ERBB4, ESRRG, FAM171A1, FARP1, FGF13, FGFR2, FGFR3, FRAS1, FXYD2, GLIS3, GRHL2, GULP1, HNF1B, HNF4G, HOMER2, ITGB8, KCNH8, KCNJ15, KIF12, KIFC3, KRT7, LRRC7, MACC1, MAGI1, MAP3K21, MAPK10, MLLT3, MTCL1, MUC6, NALF1, NCEH1, ONECUT1, PDGFC, PDGFD, PKHD1, POU6F2, PPP1R9A, PRICKLE1, PROM1, PTPRD, RAB3IP, RALYL, RHEX, RIC8B, RUNX1, SCTR, SEL1L3, SEMA3E, SEMA6D, SHANK2, SHISA9, SLC12A2, SLC16A7, SLC17A4, SLC35F3, SLC44A3, SLC4A4, SPAG16, SPP1, STK33, TESC, THSD4, TM4SF4, VEPH1, VTCN1, WNK2, WWC1, ZNF19

Column: DataSheet_2.xlsx-Clusters-Hepatocytes
Genes (98): A1CF, ABCB11, ABCB4, ABCC2, ABCG5, ACMSD, ACSM2A, ACSM2B, ADH1B, ADH4, AFM, AGMO, AGXT, AKR1C8, ALDH1A2, ALDOB, ARG1, ASGR1, ASS1, ATP2B2, BAAT, BDH1, BHMT, BHMT2, C3, C5, C8A, C9, CFAP57, CFH, CFHR3, CP, CPS1, CRP, CYP2B6, CYP2C18, CYP2C8, CYP2C9, CYP4F3, DMGDH, DPYS, EBNA1BP2, ECHDC2, ESR1, F12, FTCD, GAS2, GDA, GHR, GREM2, HAL, HAO1, HGD, HMGCS2, HPN, HRG, ITIH3, ITIH4, KNG1, LBP, MAT1A, MLIP, MLXIPL, MST1, MYOM1, NSUN6, PCSK6, PDE3B, PFKFB1, PIK3C2G, PLG, PLIN5, PNPLA3, PPARA, PRKAG2, PSD3, PTGR1, RGN, SERPINF2, SFXN5, SLC22A10, SLC22A25, SLC22A7, SLC28A1, SLC38A4, SLC7A2, SLCO1B1, SNTB1, SOX5, TAT, TENM1, TENM2, TFR2, TNFSF14, TPRG1, TSHR, UGP2, UPB1

Column: DataSheet_2.xlsx-Clusters-Endothelial_cells
Genes (100): A2M, ACKR1, ADGRF5, ADGRL4, ANO2, AQP1, ARHGAP31, ARL15, B2M, BTNL9, CALCRL, CAV1, CCL14, CD34, CD36, CD74, CD93, CDH5, CHRM3, CLDN5, CLEC14A, COL15A1, CYYR1, DNASE1L3, DNM3, EFNB2, EGFL7, ELK3, EMCN, ENG, ERG, ETS1, F8, FABP4, FBXL7, FLT1, GIMAP7, GNG11, GSN, HECW2, HEG1, HLA-A, HLA-B, HLA-E, HSPG2, ID1, ID3, IFI27, IFITM3, IGFBP4, ITGA6, ITM2B, KDR, LAMA4, LDB2, LPAR6, MCTP1, MECOM, MEF2C, MGP, NHERF2, NOTCH4, NPDC1, NRP2, PCDH17, PECAM1, PLAT, PLCB1, PLPP1, PLVAP, PODXL, PRCP, PREX2, PTMA, PTPRB, RAMP2, RAMP3, RASGRP3, RBP7, RGCC, RNASE1, ROBO2, SHANK3, SLCO2A1, SPARCL1, ST6GALNAC3, TCF4, TEK, TGFBR2, TGFBR3, TIE1, TIMP3, TM4SF1, TM4SF18, TMSB10, TXNIP, VIM, VWF, ZEB1, ZNF521

Column: DataSheet_2.xlsx-Clusters-Mesenchymal_cells
Genes (97): ACTA2, ADAMTS12, ADAMTS2, ADAMTSL2, ADGRB3, ANK3, ANTXR1, BGN, BMP5, C7, CACNA1C, CACNA2D1, CALD1, CCBE1, CCDC102B, CCDC3, CLSTN2, CNTN4, COL14A1, COL1A1, COL1A2, COL3A1, COL5A1, COL5A2, COL6A1, COL6A2, COL6A3, COLEC11, CRACD, CRISPLD2, DACH1, DCN, DMD, EFEMP1, EPHA3, FBLN5, GEM, GGT5, GPM6A, GRK5, GUCY1A2, HGF, HMCN1, IGFBP5, IGFBP7, INPP4B, ITGA1, ITGA9, ITGBL1, KALRN, KCND2, LAMA2, LAMC3, LHFPL6, LIFR, LUM, MAGI2, MGAT4C, MYH11, MYL9, NALCN, NAV3, NCALD, NFASC, PAMR1, PCDH9, PDE1A, PDE3A, PDGFRA, PDGFRB, PDZRN3, PDZRN4, PLA2G5, PLCXD3, PLXDC2, PRKG1, PTH1R, RBMS3, RCAN2, RGS5, RIPOR3, ROR2, RUNX1T1, RYR2, SGCD, SH3RF3, SLIT2, SLIT3, STEAP4, SVEP1, SYNPO2, TAGLN, TIMP1, TPM2, UNC5C, ZEB2, ZFPM2

Column: DataSheet_2.xlsx-Clusters-NK_T-lymphocytes
Genes (98): ACAP1, ACTB, ACTG1, ANXA1, AOAH, ARHGAP15, ARHGDIB, ARPC2, ATP5F1E, B2M, BCL11B, BTG1, CALM1, CCL4, CCL5, CD2, CD247, CD3D, CD3E, CD3G, CD48, CD52, CD53, CD69, CD7, CD96, CELF2, CFL1, CLIC1, CORO1A, CRIP1, CST7, CTSW, CXCR4, CYBA, DOCK10, EEF1A1, EEF1B2, EIF1, EMB, EMP3, FAU, FOS, FOSB, FYB1, GNLY, GZMA, GZMH, GZMK, GZMM, HCST, HLA-A, HLA-B, HLA-C, IKZF1, IKZF3, IL2RG, IL32, IL7R, ITGAL, JUN, JUNB, KLRB1, LCK, LCP1, LTB, MYL12A, NACA, NCOR2, NKG7, PFN1, PLAAT4, PRF1, PTMA, PTPRC, PYHIN1, RAC2, RACK1, RIPOR2, RPS2, S100A4, SAMD3, SH3BGRL3, SKAP1, SLFN12L, SRGN, STK17B, STK4, THEMIS, TMA7, TMSB10, TMSB4X, TOMM7, TOX, TPT1, TRAF3IP3, TSC22D3, UBA52

Column: DataSheet_2.xlsx-Clusters-Myeloid_cells
Genes (100): ACTB, ADAP2, AIF1, AOAH, ARHGAP15, ARHGAP25, ATG7, ATP8B4, C1QA, C1QB, C1QC, CD163, CD163L1, CD74, CELF2, CHST11, CIITA, CLEC7A, COTL1, CPVL, CSF1R, CSF3R, CST3, CTSB, CTSS, CYBB, CYRIB, DISC1, DOCK10, DOCK2, DOCK8, F13A1, FCER1G, FCN1, FGD2, FMN1, FMNL2, FOS, FPR1, FPR3, FRMD4A, FRMD4B, FTH1, FTL, FYB1, GAS7, GRK3, HCK, HDAC9, HLA-DPA1, HLA-DPB1, HLA-DQA1, HLA-DRA, HLA-DRB1, HLA-DRB5, IFI30, ITGA4, KCNMA1, LCP1, LGMN, LST1, LYZ, MARCHF1, MERTK, MNDA, MRC1, MS4A4A, MS4A4E, MS4A6A, MS4A7, MSR1, MYO1F, MYO5A, MYO9B, NPL, PIK3R5, PLXDC2, PRKCB, PSAP, PTPRC, RAB31, RTN1, S100A4, S100A8, S100A9, SAMHD1, SAT1, SFMBT2, SLC1A3, SLC8A1, SLC9A9, SRGN, ST8SIA4, SYK, TBXAS1, TFEC, TLR2, TRPS1, TYROBP, ZEB2

Column: DataSheet_2.xlsx-Clusters-B-lymphocytes
Genes (89): ADAM28, AFF3, ANGPTL1, ANKRD44, ARHGAP15, ARHGAP24, BANK1, BCL11A, BCL2, BLK, CCSER1, CD22, CD37, CD38, CD52, CD74, CD79A, CD79B, COL19A1, CREB3L2, CXCR4, DENND5B, DIPK1A, DOCK2, EAF2, EBF1, EEF1B2, FAU, FBXW7, FCHSD2, FCMR, FCRL1, FCRL2, FCRL5, FUT8, GLCCI1, GNG7, HDAC9, HERPUD1, HLA-DPA1, HLA-DPB1, HLA-DQA1, HLA-DRA, HSH2D, IKZF1, IKZF3, INPP5D, IRF4, ITGA4, ITGA8, JCHAIN, KCNQ5, KHDRBS2, LTB, MARCHF1, MEF2C, MS4A1, MZB1, NCOA3, NIBAN3, NTNG1, OSBPL10, P2RY8, PAX5, PDE4B, PDK1, PIP5K1B, PLCG2, POU2AF1, POU2F2, PRKCB, PTK2B, PTPRC, RALGPS2, RHOH, RIPOR2, RPL18A, RPS27, SEL1L3, SEPTIN6, SP140, SYK, TENT5C, TPD52, TXNDC5, UBE2J1, VOPP1, WDFY4, XBP1

Column: DataSheet_2.xlsx-Endothelial_subclusters-Scar_ECs
Genes (100): A2M, ABI3BP, ACKR1, AQP1, ATP2A3, ATRNL1, BMPER, CCL14, CCL21, CD34, CGNL1, CLEC1B, CLEC4G, COBLL1, COL15A1, COL4A1, COL4A2, COLEC12, DGKG, DLGAP2, DNASE1L3, DNM3, DST, EFNA5, ELN, EMCN, ENG, ETS1, EXOC6, FBLN2, FBLN5, FLT1, GATA4, GJA5, GRB10, GSN, GUCY1A1, HSPG2, IGFBP4, IGFBP7, IL7, ITGA6, ITGA9, KDR, LPAR6, LTBP4, MEIS2, MMRN1, MPP7, NEBL, NOSTRIN, NPAS3, NRG3, NRP1, PALLD, PARD6G, PCDH7, PCSK5, PDPN, PKHD1L1, PLPP1, PLVAP, PPFIBP1, PRCP, PRDM16, PRKG1, PROX1, RAB11FIP1, RALGAPA2, RAMP3, RBP7, RELN, RFLNB, RGCC, RSPO3, SCN9A, SEMA3D, SEMA3G, SERPINE2, SETBP1, SGIP1, SLCO2A1, SNCAIP, SPARC, SPARCL1, STAB2, STON2, SULF1, TBX1, TFPI, TM4SF18, TMEM100, TMEM178A, TMEM204, TOX2, TSPAN11, TSPAN2, UTRN, VWA1, VWF

Column: DataSheet_2.xlsx-Endothelial_subclusters-Liver_sinusoïdal_ECs
Genes (98): ABCA6, ABCA9, ACER2, ACSM1, ACSM3, ADD3, AKAP12, ANKRD55, ANKS1A, ARHGAP26, ATRNL1, AUTS2, BACH1, BMPER, C7, CABLES1, CCSER1, CD4, CEACAM1, CHST11, CHSY3, CLEC1B, CLEC4G, CRHBP, CTSL, CTTNBP2, DACH1, DAPK1, DGKG, EDA, FAM110B, FBXL7, FCGR2B, FCHSD2, FCN2, FHIT, FREM1, GALNT14, GATA4, GNA14, GPM6A, HDAC9, HIBCH, HIF1A, HIPK2, IFITM10, IL1R1, ITSN1, KALRN, KCNMB2, LHFPL2, LIFR, LRMDA, LRRFIP2, MACROD2, MAN1C1, MID1, MRC1, MS4A6A, MYO10, MYRIP, NPAS3, NPL, NR5A2, NRG3, NTN4, OIT3, OSBPL10, P3H2, PHLDB2, PIEZO2, PIP4K2A, PPARG, PRICKLE2, PRKCA, PRUNE2, PTPRR, RAB3C, RALGAPA2, RARB, RELN, RIPOR2, ROBO2, SEMA6A, SH3TC1, SLC8A1, SLC9A9, SMAD6, SORBS1, SRGAP1, ST6GAL1, STAB1, STAB2, THSD7B, TIAM1, TMEM132D, UGCG, ZEB2

Column: DataSheet_2.xlsx-Endothelial_subclusters-Hepatic_artery_ECs
Genes (100): ADAM15, ADAMTS1, ADAMTS6, AIF1L, ARGLU1, ARHGAP24, ARL15, ATP1B3, ATP2A3, CALM1, CAV1, CAVIN1, CCDC3, CCN3, CFH, CLDN5, CLIC5, COBLL1, CRIP1, CRIP2, CXCL12, CYP1B1, DEPP1, DST, EDN1, EFNB2, EMP3, ENPP2, EXOC6, FAM107A, FBLN2, FBLN5, FBN1, FTH1, FUT8, GFOD1, GJA4, GJA5, GLUL, GUCY1A1, ICAM2, IFI27, IFI44L, IFI6, IFITM3, IGFBP3, ISG15, ITPR1, ITPR2, JAG1, JAG2, JAM2, KCTD12, LAP3, LEPR, LPCAT2, MAST4, MCTP1, MECOM, MET, NALF1, NEBL, NHERF2, NKAIN2, PALMD, PCSK5, PDCD4, PDZD2, PDZRN3, PIK3C2B, PLCL1, PPA1, PRDM16, PTPRT, RHOB, RSPO3, S100A6, SAT1, SEMA3G, SERPINE2, SETBP1, SOX17, SOX5, SRGN, SRP14, STC1, STMN1, SULF1, SYNJ2, SYT1, THSD7A, TM4SF1, TMEM100, TMEM178A, TMSB10, TOX2, TSPAN2, UTRN, VEGFC, VIM

Column: DataSheet_2.xlsx-Endothelial_subclusters-Portal_central_vein_ECs
Genes (99): ABI3BP, ACP5, ACSM3, ADAMTSL1, ADIRF, ALDH1A2, ANO2, AQP1, ASRGL1, ATP13A3, ATRNL1, BMPER, BMX, BNC2, C7, CD109, CD320, CDH11, CDH23, CLU, COL8A1, CPE, CPXM2, CRIM1, CTNNAL1, DAPK1, DPYSL3, EMP3, FGF14, FIGN, FLI1, FLRT2, FLRT3, FNBP1, FOXP1, GATA4, GNA14, GPX3, HBA2, HBB, HMGN3, HS3ST1, IGFBP5, IL1R1, IL33, INMT, ITPR2, KCNIP4, KLHL13, LDLRAD3, LIFR, LTBP1, MATN2, MECOM, MEIS2, MGP, MPZL2, MRAS, NR2F2, NRG3, NT5DC1, NTN4, NTS, OPCML, OTC, PBX1, PDLIM1, PDLIM5, PGM5, PLAC9, PLCXD3, PRICKLE1, PRSS23, PTGIS, PTGS1, PTPRB, PTPRR, RAPH1, RASSF9, RIPOR2, RNASE1, S100A10, SAMD5, SELP, SEMA3D, SERPINB9, SGK1, SLC26A7, SLCO2A1, SNCAIP, SRPX, ST8SIA6, SYNE1, TFPI2, TGM2, TIAM2, TIMP1, TMOD1, TMTC1

Column: DataSheet_2.xlsx-Endothelial_subclusters-Lymfatic_ECs
Genes (100): ABI3BP, ADAM19, ADAMTSL3, ANKS1B, ASIC2, BMP2K, CATSPERB, CCDC102B, CCL21, CERS6, CHST15, COL23A1, COLEC12, CREB5, DLGAP2, DNMBP, DOCK5, DOCK8, DST, EFNA5, EPB41L2, FAM107B, FLRT2, FLT4, FOXP2, FRMD4B, FRMD6, GAS7, GLIS3, GNAT3, HIVEP3, IGF1, IL7, ITGA9, KALRN, KCNIP1, KIF26B, L3MBTL4, LAPTM5, LYN, MMRN1, MPP7, NDST3, NFAT5, NPAS3, NR2F1, NRP2, NRXN3, OSBP2, PALD1, PARD3B, PCDH7, PCLO, PCSK6, PDE1A, PDE7B, PDGFC, PDPN, PGM5, PIEZO2, PKHD1L1, PLCE1, PLD1, PPFIBP1, PRKG1, PROX1, PTPRE, RALGAPA2, REEP1, RELN, RPS6KA2, RYR2, SCN9A, SEMA3A, SEMA3D, SGIP1, SLC38A1, SLC9A9, SLCO2B1, SMAD1, SMYD2, SRGAP3, STAB2, STON2, STOX2, TBX1, TFF3, TFPI, THSD4, TLE1, TRPS1, TSPAN11, TSPAN5, TSPEAR, UNC5B, VAV3, ZBTB7C, ZDHHC14, ZFPM2, ZNF521

Column: DataSheet_2.xlsx-Mesenchymal_subclusters-Fibroblasts
Genes (98): ABCA10, ABCA6, ABCA9, ABI3BP, ACSS3, ACVR2A, ADAMTS12, ADAMTS2, ADAMTSL2, ALDH1A1, ANK3, BICC1, BNC2, C7, CCBE1, CDH11, CLDN11, CLIP4, CLMP, CLSTN2, COL4A4, COL6A3, CTIF, DAPK1, DEPTOR, DLG2, DPT, EFEMP1, EHBP1, F3, FAM227B, FBLN1, FBLN5, FBXL7, FGF14, FGF7, FHOD3, FLRT2, GAS7, GLI2, GNA14, GPM6A, IL7, ITGA9, ITGBL1, KALRN, KCND2, KLHL29, LAMA2, LAMC3, LRRC7, LTBP2, LUM, LXN, MAGI2, MEGF6, MGAT4C, MYH10, NALCN, NAV2, NAV3, NCALD, NEGR1, NEO1, NHSL1, PAMR1, PAPPA, PCDH7, PCDH9, PDE4D, PDGFD, PDGFRA, PDZRN3, PID1, PLA2R1, PLCXD3, PLXDC2, PLXNA4, PODN, PRICKLE1, PTGDS, RHOBTB1, RIN2, ROR2, RUNX1T1, SH3D19, SLC24A3, SLIT2, SNED1, SPATA13, SPON1, ST3GAL1, SVEP1, TNS3, TNXB, TPST1, UST, ZFPM2

Column: DataSheet_2.xlsx-Mesenchymal_subclusters-Hepatic_stellate_cells
Genes (96): ABCB11, ADAMTS13, ADAMTSL1, ADAMTSL3, ADGRL2, ADRA1B, AGTR1, ANKS1A, ANO3, ARHGAP15, ASIC2, ATRNL1, BMPER, BMPR1B, CACNA2D1, CAMK1D, CCBE1, CCN4, CD74, CDH2, CHRM2, CHSY3, CNTN5, COL25A1, COL27A1, COLEC10, CXCL12, CXCL14, DACH1, DCN, ECM1, EDNRB, ESRRG, EYS, FGFR2, FRMD4A, GNA14, GPC6, GRIA3, GRK5, GRM7, HGF, HHIP, HLA-DRA, HLA-DRB1, HMBOX1, HMCN1, HS3ST3B1, IFITM10, IGFBP3, ITGA9, KANK1, KAZN, KIF26B, LAMB1, LIFR, LRMDA, LRRC4C, LSAMP, MASP1, MBP, MYO10, NCAM1, NCAM2, NLGN4X, NR1H4, P3H2, PAG1, PDE4D, PDE8B, PDZD2, PLCB1, PTGIS, RAI14, RBMS3, RELN, RIPOR3, RSPO3, RXFP1, SAMD11, SEMA6D, SEPTIN11, SFMBT2, SGCD, SGCZ, SGIP1, ST6GAL2, SYT1, SYT10, TLCD4, TMEM132D, TRANK1, VEGFA, VIPR1, WWP1, ZBTB46

Column: DataSheet_2.xlsx-Mesenchymal_subclusters-Vascular_smooth_muscle_cells
Genes (99): ACTA2, ACTB, ACTG1, ADAMTS9, ADGRF5, ADGRL3, ADIRF, AKAP6, BGN, CACNB2, CAV1, CD36, CD9, CLMN, COXFA4, COXFA4L2, CPE, CRIP1, CSRP2, CST3, CTNNA3, DGKG, DSTN, EBF1, EDNRA, EEF1A1, EIF1, ENPEP, FABP4, FAU, FLNA, FRY, FRZB, FTH1, GAPDH, GJC1, H3-3A, H3-3B, HES4, ID3, ID4, IFITM2, IFITM3, IGFBP5, IGFBP6, IGFBP7, ISYNA1, ITGA7, ITM2B, KLHL23, LAMA3, LGALS1, MAP1B, MCAM, MEF2C, MFGE8, MGP, MT2A, MUSTN1, MYH11, MYL6, MYL9, MYOCD, NACA, NALF1, NET1, NOTCH3, NTRK3, PDGFRB, PDK4, PLA2G5, PLAC9, PPM1L, PPP1R14A, PTMA, PTP4A3, RCAN2, RERGL, RGS5, RGS6, S100A6, SLC7A2, SLIT3, SOD3, SPARCL1, SRP14, STEAP4, TAGLN, TBC1D1, TBX2, TINAGL1, TM4SF1, TMSB4X, TPM2, TPT1, TUBA1A, UBC, VIM, ZFHX3

Column: DataSheet_2.xlsx-NKT-lymphocyte_subclusters-CD4_T-cells
Genes (94): ABTB3, ADAM19, ANK3, ANTXR2, AQP3, ARHGAP15, BACH2, BCL11B, BCL2, BIRC3, CAMK4, CCR6, CCR7, CD28, CD4, CD40LG, CD52, CD6, CDC14A, DGKA, DOCK9, DPP4, DUSP1, EEF1A1, EEF1B2, EEF1G, EIF3E, FAM241A, FKBP5, FLT3LG, FOS, FOSB, FXYD5, GPR183, GRAP2, HELB, HINT1, HIVEP2, HNRNPLL, IL7R, INPP4B, JUN, JUNB, LDHB, LEF1, LTB, MAL, MCUB, MDFIC, NAP1L1, NCOR2, NOP53, NOSIP, NPM1, ODF2L, OXNAD1, PAG1, PBXIP1, PDE3B, PEBP1, PHACTR2, PHTF2, PIK3IP1, PRKCA, RACK1, RASGRF2, RCAN3, RETREG1, RGS10, RNASET2, RORA, S100A4, SARAF, SERINC5, SLAMF1, SLC7A6, SOCS3, SPOCK2, SSBP2, TCF7, TESPA1, THEMIS, TMEM123, TNFAIP3, TNFRSF25, TOMM7, TPT1, TRABD2A, TRADD, TRAT1, TSC22D3, TTC39C, VIM, ZFP36L2

Column: DataSheet_2.xlsx-NKT-lymphocyte_subclusters-CD8_T-cells
Genes (93): ALOX5AP, APOBEC3D, APOBEC3G, ARF6, ATP5F1E, CCL4, CCL4L2, CCL5, CCR5, CD2, CD27, CD3D, CD3E, CD3G, CD74, CD84, CD8A, CD8B, CHCHD10, CIAO2B, CKLF, CLIC1, CNN2, CORO1A, COTL1, COX7A2, CRIP1, CRTAM, CST7, CTSC, CTSW, CXCR3, CXCR6, DTHD1, EOMES, FASLG, GABARAPL2, GAPDH, GPR174, GUK1, GZMA, GZMH, GZMK, GZMM, HBB, HCST, HLA-A, HLA-DPA1, HLA-DPB1, HLA-DQA1, HLA-DRA, HLA-DRB1, HLA-DRB5, HMGB2, IFNG, IKZF3, IL32, ITGA1, ITM2A, ITM2C, KLRG1, KLRK1, LAG3, LCK, LIME1, MT2A, MYL12B, NCOR2, OAZ1, PDCD1, PFN1, PPDPF, PPP1CA, PPP2R2B, PSMB9, PTMS, PTP4A2, PTPN7, PTTG1, RESF1, RGS1, S100A6, SH2D1A, SH3BGRL3, SIT1, SLAMF7, THEMIS, TMSB4X, TNFSF14, TXN, UBASH3A, XCL2, ZNF683

Column: DataSheet_2.xlsx-NKT-lymphocyte_subclusters-Cytotoxic_NK-cells
Genes (99): ABHD17A, ADGRG1, ADGRG5, AKR1C3, ARL4C, ARPC2, ASCL2, ATM, BNC2, CCL3, CCL4, CCL5, CD160, CD226, CD247, CD300A, CD38, CD7, CEBPD, CEP78, CHST2, CLIC3, CST7, CTBP2, CTSW, CX3CR1, CYBA, EFHD2, FCER1G, FCGR3A, FCRL3, FGFBP2, FGR, FNDC3B, GBP2, GFOD1, GK5, GNG2, GNLY, GNPTAB, GSAP, GZMA, GZMB, GZMH, GZMM, HIPK2, HLA-C, HOPX, HSH2D, IFITM2, IGFBP7, IL2RB, IRF1, ITGAM, ITGB2, KLF2, KLRD1, KLRF1, KLRK1, LINGO2, LITAF, LYN, MATK, MBP, MTSS1, MYBL1, NCR3, NKG7, PFN1, PLAAT4, PLAC8, PLEK, PPM1L, PRF1, PRR5L, PRSS23, PTGDS, PTPN12, PTPRE, PXN, PYHIN1, RAP1B, RAP1GAP2, S100B, S1PR5, SH2D1B, SPON2, SRGN, SYNE1, TBX21, TFDP2, TGFBR3, TPST2, TTC38, TXK, TYROBP, UCP2, ZBTB16, ZEB2

Column: DataSheet_2.xlsx-NKT-lymphocyte_subclusters-Tissue-resident_NK-cells
Genes (97): ABCB1, ADAMTS17, ALB, AOAH, APBA2, AREG, ARHGAP26, ATP8A1, ATP8B4, AUTS2, BCO2, BICC1, CBLB, CCL3, CCL4, CD160, CD247, CD7, CHST11, CLNK, CMC1, COMMD10, CTBP2, CYRIB, DAB1, EXT1, FCER1G, FGB, FNDC3B, GAS7, GLCCI1, HDAC9, HIP1, IL2RB, ITCH, ITGAE, JAZF1, KANSL1L, KCNQ5, KLRC1, KLRC2, KLRD1, KLRF1, KLRK1, KRT81, KRT86, L3MBTL4, LAT2, LDB2, LINGO2, LRMDA, LYN, MAGI1, MAML3, MAPK1, MARCHF3, MCTP2, MTFR1, NAALADL2, NCALD, NCAM1, NCR1, NR6A1, PARD3, PDGFD, PIP4K2A, PITPNC1, PLCG2, PRKCH, PTPN12, PTPRD, RABGAP1L, RALGAPA2, RIN3, SAMD3, SETBP1, SFMBT2, SKAP2, SLC4A4, SORBS2, STK39, STRBP, SYK, TANC2, TBC1D5, TOX, TOX2, TXK, TYROBP, UBASH3B, UTRN, VAV3, XCL1, XCL2, ZBTB16, ZBTB20, ZFYVE28

Column: DataSheet_2.xlsx-Myeloid_subclusters-Monocytes
Genes (99): ACTB, AIF1, ARPC1B, ATP5F1E, BCL2A1, BRI3, CD300E, CD52, CD55, CEBPB, CFL1, CFP, CORO1A, COTL1, CRIP1, CSF3R, CSTA, CTSS, CXCL8, DUSP1, DUSP6, EEF1A1, EFHD2, EIF1, EMP3, FAU, FCN1, FGR, FOLR3, FOS, FOSB, FTH1, G0S2, GABARAP, GAPDH, GCA, GMFG, GNAI2, H3-3A, H3-3B, HLA-A, HLA-B, HLA-C, IER2, IFI30, IFITM2, IL1B, IL1RN, IRF1, JUNB, KLF2, LCP1, LGALS1, LILRB3, LST1, LTA4H, LYZ, MCL1, MNDA, MXD1, NAMPT, NCF1, NCF2, NFKBIA, OAZ1, PABPC1, PFDN5, PFN1, PTGS2, RGS2, RIPOR2, S100A10, S100A11, S100A12, S100A4, S100A6, S100A8, S100A9, SELL, SERF2, SH3BGRL3, SLC25A37, SLC2A3, SOD2, SRGN, STEAP4, TALDO1, TKT, TMEM154, TMSB10, TMSB4X, TNFAIP3, TSPO, TYMP, TYROBP, UBA52, VCAN, VIM, ZFP36

Column: DataSheet_2.xlsx-Myeloid_subclusters-Lipid-associated_macrophages
Genes (99): A2M, ABCC5, ABHD12, ADAM28, AFF3, AKT3, ALCAM, ANKH, APOE, ARHGAP18, ARHGAP22, ARHGAP6, ATP8B4, BCL2, BLNK, BNC2, C1QA, C1QB, C1QC, CADM1, CARMIL1, CBLB, CD163L1, CD74, CD9, CIITA, CPED1, CPM, DAB2, DISP1, DLEU7, DOCK4, DTNA, ELMO1, F13A1, FCGBP, FMN1, FMNL3, FPR3, FRMD4A, GLYATL1, GPNMB, GPRIN3, HBB, HLA-DPA1, HLA-DPB1, HLA-DQA1, HLA-DRA, HLA-DRB1, HS3ST2, HTR7, IGF1, IGSF21, ITGB5, KCNQ3, L3MBTL4, LGMN, LPAR6, MACC1, MAGI1, MEIKIN, MGAT4A, MITF, MRC1, MS4A4A, MS4A4E, MSR1, MYO1D, MYO1E, NAV1, NRP1, PALD1, PCED1B, PCNX2, PEAK1, PLXDC2, PRKN, RAPH1, RASAL2, RDX, RNASE1, RUNX1, SELENOP, SFMBT2, SLC1A3, SLC4A7, SLCO2B1, SMURF2, SPRED1, SRGAP1, ST18, STAB1, STARD13, SYNE1, TANC2, TCF12, TGFBR1, ZDHHC14, ZNF577

Column: DataSheet_2.xlsx-Myeloid_subclusters-Kupffer_cells
Genes (97): ABCA1, ABTB2, ADAMTS2, AGBL4, ANK3, ANKS1B, ARHGAP25, ARHGEF18, ATP11C, ATP1B1, AXL, C2CD5, CD38, CD5L, CHSY3, CNTLN, COL23A1, CR1, DSCAM, DST, DTNB, DYSF, EDA, ENPP2, EPB41L2, ETNK1, ETV5, EXOC6B, EXT1, EYA4, FBN2, FGF13, FMNL2, FRMD4B, FUT8, FYB1, GCNT1, HMOX1, ITGA9, ITSN1, KCNMA1, KIAA1217, LILRB5, LIPA, MARCO, MCOLN1, MCU, ME1, MPPED2, MTSS1, MYO9A, NCKAP5, NDST3, NFIA, NR3C2, PDE4B, PIEZO2, PIK3R3, PLD1, PLEKHG1, PSD3, PTK2, PTPRB, PYGL, RAB20, RAPGEF2, RBMS3, RGL1, ROR1, SIGLEC1, SIGLEC11, SLC22A23, SLC23A2, SLC9A9, SMIM35, SNTB1, SNX24, SOBP, SPIRE1, SPSB4, SRGAP3, STON2, TCF7L1, TCF7L2, THRB, TIMD4, TMC6, TMEM26, TPRG1, TRPV4, TTC28, UNC5C, VCAM1, WSB1, ZFYVE16, ZNF124, ZNF438

Column: DataSheet_2.xlsx-B-lymphocyte_subclusters-B-cell
Genes (96): ACTB, AFF3, ARHGDIB, ARPC3, AUTS2, B2M, BACH2, BANK1, BCL11A, BLK, BTF3, BTG1, CCDC141, CD37, CD52, CD69, CD74, CD79A, CD79B, CFL1, COMMD6, CORO1A, CPED1, CXCR4, DUSP1, EBF1, EEF1A1, EEF1B2, EEF1D, EEF1G, EIF1, ELOVL5, ETS1, FAU, FCMR, FCRL1, FOXP1, FTH1, GPM6A, H3-3A, HLA-A, HLA-B, HLA-DMB, HLA-DPA1, HLA-DPB1, HLA-DQA1, HLA-DQB1, HLA-DRA, HLA-DRB1, HLA-DRB5, HLA-E, HNRNPA1, IER2, JUNB, KYNU, LAPTM5, LIMD2, LTB, MS4A1, MTSS1, NACA, NIBAN3, NOP53, NSA2, OAZ1, PABPC1, PAX5, PBX3, PCDH9, PFDN5, PLAC8, PNRC1, PTMA, PTPRC, RACK1, RIPOR2, SELL, SH3BGRL3, SLC25A6, SNX10, SWAP70, SYPL1, TCL1A, TLR10, TMA7, TMSB10, TMSB4X, TOMM7, TPT1, TSC22D3, TXNIP, UBA52, VPREB3, ZEB2, ZFP36L1, ZFP36L2

Column: DataSheet_2.xlsx-B-lymphocyte_subclusters-Plasma_cell
Genes (92): AMPD1, ANKRD28, APOA1, APOA2, ATXN1, BICD1, BMP6, CADPS2, CARMIL1, CCDC88A, CD38, CEP128, CHST15, COL24A1, CPEB4, CREB3L2, CUX1, DAPK1, DCC, DENND5B, DERL3, DNAJC1, EAF2, EIF2AK3, ELL2, EML6, ERC1, ESR1, EXOC4, FAM13A, FBXW7, FHIT, FNDC3A, FNDC3B, FOXO3, GAB1, GBF1, GLCCI1, GMDS, HIPK2, HSH2D, INPP4A, IRF4, ITGA6, ITGA8, JCHAIN, KANK1, KNTC1, LARP1B, LIN52, MAN1A1, MAP3K19, MBNL2, MSI2, MZB1, NBEA, NLK, NRDC, NUGGC, PAM, PDK1, PECAM1, PIP5K1B, PPCDC, RALY, RBM47, RBP4, RRBP1, SCAMP5, SEC24D, SEL1L, SEL1L3, SFMBT2, SLAMF7, SLC44A1, SND1, SPATS2, SRBD1, TBXAS1, TENT5C, TIAM1, TMTC2, TRAM2, TSHR, TXNDC11, TXNDC5, UBE2J1, WDR64, WNT5B, WWOX, XBP1, ZNF215
